Gene lists read by software from the paper's tables and supplementary files (Rummagene). Names were converted to human gene symbols, whatever the organism studied; row order is not kept.

Genes (5): CCR5, ERBB3, IFIH1, SH2B3, TYK2
Column: 125_2024_Article_6339.nxml-Table_3-T1D_GWAS_genes

Paper: PMC11832708
